Paper: PMC8418008
Gene lists read by software from the paper's tables and supplementary files (Rummagene). Names were converted to human gene symbols, whatever the organism studied; row order is not kept.

Column: 13046_2021_2085_MOESM2_ESM.xlsx-Supplementary_Data_1-name
Caption: A subsequent integrative analysis on the RNA-Seq clusters (genes from clusters **1**)  Additional file 2: Supplementary Data 1. The critical genes clustered in response to sulfarotene and in association with RARα
Genes (269): ABAT, ABCB6, ABHD3, ACOT2, ADAM17, ADAMTS9, ADCY10, ADGRL2, AGBL5, AGMO, AGO4, AGTR1, AHCYL1, AKAP11, ANAPC1, ANP32E, AP3M1, ARFGEF2, ARL2BP, ASAP2, ASGR2, ASPH, ATF2, ATG2B, ATG4C, ATP6AP1, ATR, ATRX, BCLAF1, BIRC2, BIRC6, BMPR1A, BMPR2, BRD3, C15orf62, CALD1, CAPZA2, CAVIN4, CCDC91, CCNC, CCNE1, CD276, CENPU, CERCAM, CERK, CLSTN3, COL18A1, COPB2, CPD, CPOX, CRACDL, CREB3L2, CRTC1, CRYZL1, DAD1, DCAF1, DCBLD2, DCTN6, DENND2B, DENND4A, DENND4C, DENND6A, DHX40, DMXL1, DPY19L4, DUSP6, ELMOD2, ELOVL7, EPHA1, ETNK1, EZH2, F2, FANCI, FBLN5, FBN1, FBXO38, FITM2, FNBP1, FOCAD, FREM2, GALNT10, GIPC1, GNAI2, GNB1, GRHL1, GTF2H3, GTF2I, HACE1, HACL2, HADHB, HDGFL2, HELZ, HERC1, HIP1, HNRNPA2B1, HSD17B11, HSD17B6, IFT81, IL1R1, INKA2, IPO8, ITGAE, JUP, KCTD11, KDM4C, KIF15, KLC1, KLF13, KNL1, KNTC1, KYAT1, LBR, LIG4, LINGO1, LPAR2, LPCAT1, LRIG1, LRRC45, LTA4H, LTBP1, MAL2, MANBA, MAP4K5, MATN2, MET, METTL14, MIA2, MOSPD3, MSH2, MTREX, MTRR, MYCBP2, MYH10, MYO1D, MYO5B, NAA25, NBAS, NCKAP1, NDST1, NEDD4, NFKBIZ, NIPBL, NPAT, NR2C2, NUDT9, NUP214, OCRL, OSBPL1A, PAM, PARP4, PCNP, PDCD6IP, PDE9A, PFKFB4, PHF20, PHTF1, PIP5K1C, PLAAT3, PLD3, PLEKHA7, PLEKHF2, PLXNB2, PNPLA2, PPM1B, PPP1R8, PRKAA1, PRKACB, PRKD3, PSEN2, PSPC1, PTEN, PTPN11, PTPRK, PYGO2, RABGAP1, RABGAP1L, RAI14, RAP1A, RFC5, RHOT1, RICTOR, RIF1, RMI2, RNF157, RPS6KB1, RRM1, RRM2B, RUFY1, SCCPDH, SCOC, SDCCAG8, SEC23A, SELENON, SEMA4B, SGCE, SH3BP1, SHC2, SIPA1L1, SKIC3, SLC12A4, SLC12A9, SLC22A5, SLC25A46, SLC26A3, SMIM20, SMOC1, SNX14, SORL1, SOS2, SOWAHA, SPAG16, SPAG5, SPART, SPIDR, SREBF1, SREK1, ST7L, STARD13, STRN3, STX7, STYX, SUCO, SUDS3, SUN1, SUPT16H, SVIL, SYNE2, TERF2, TLN2, TMEM94, TMEM98, TNFRSF11A, TNK2, TOMM5, TOR1AIP1, TRAM1, TRIP11, TRMT61B, TRNAU1AP, TRUB1, TTBK2, TTC28, TUBGCP5, TYRO3, U2SURP, UBL3, UBLCP1, UBR1, UEVLD, USP34, VIRMA, VPS13A, VPS41, WDR44, WDR59, YLPM1, ZBED4, ZFYVE9, ZMYM4, ZMYND8, ZNF219, ZNF318, ZNF446, ZNF480, ZNF507, ZNF583, ZNF608, ZNF638, ZNF770

Column: 13046_2021_2085_MOESM3_ESM.xlsx-SOS2_COR-gene2
Caption: As SOS**2**  Additional file 3: Supplementary Data 2. The association of SOS2 and associated neighboring genes
Genes (203): AASS, ABI2, ADAMTS9, AFDN, AGO4, ANKIB1, ANO6, AQR, ARFGEF2, ARHGAP21, ARNT, ATG2B, B3GALNT2, BCL7C, BIRC6, BLTP1, BMPR2, BPNT2, BPTF, C12orf57, CAMK2D, CBX5, CCDC117, CCDC167, CDC50A, CHCHD2, CHD6, CLIC1, COX6B1, COX8A, CPD, CPSF2, DCBLD2, DDX6, DENND11, DOCK1, DSG2, EIF2AK4, EIF3A, EIF6, ELP6, ENAH, ENPP1, ENTPD1, EOGT, EPB41L2, EPG5, EPS15, EVI5, FAM32A, FAM8A1, FAU, FIG4, FNIP2, FRK, GADD45GIP1, GAMT, GET3, GMCL1, GNAQ, GOPC, GSTO1, GTF2A1, GUF1, GUK1, HEATR5B, HELZ, HERC1, HNF4G, HOOK3, HPS5, ICAM3, IL1RAP, IPO8, KDM4C, KDSR, KIAA0232, KLF3, KPNA1, KRAS, LEMD3, LMAN1, LNPEP, LOC128125822, LRIG2, LRIG3, LRP6, LRRFIP1, MAGI3, MALT1, MAN1A1, MED11, MED13, MET, MGA, MICOS13, MIF, MRPL28, MRPS11, MYCBP2, MYO5C, NCOA3, NDFIP1, NDUFA11, NDUFB11, NDUFB7, NDUFS3, NDUFS7, NF1, NHLRC2, NIN, NNT, NOSIP, NRBF2, NRCAM, NSD3, NSF, OAZ1, PAM16, PARN, PDE4D, PDS5A, PHF20, PLEKHA8, POLR2J, PPFIA1, PRAP1, PRMT1, PSMB1, PTGR3, PTPN11, RAB33B, RAB5A, RBL2, RBM26, REV1, RGPD6, RIMOC1, RMND5A, RNF38, RPL13, RPL13A, RPL19, RPL27, RPL3, RPL35, RPL37A, RPS10, RPS16, RPS20, RPS28, RPS6KB2, RPS9, RTF1, SBF2, SCAND1, SEC23A, SEL1L, SKAP2, SLC16A10, SLC71A2, SMAD2, SMARCA2, SNRNP48, SOX6, SPPL2A, SRPK2, SSR4, STARD13, STRN3, SUDS3, SUPT16H, SYNE2, TAF2, TAOK1, TFRC, TIMM23, TMED8, TMEM245, TNKS, TNRC6B, TOB1, TRIM24, TRIM33, TTBK2, TUT4, UBXN7, UQCRH, USP13, USP14, USP24, USP9X, UTRN, VAMP5, VMA21, WDFY3, WDR44, YLPM1, ZBTB18, ZC3H7A, ZC3HAV1L, ZNF318, ZNF623

Column: 13046_2021_2085_MOESM3_ESM.xlsx-SOS2_COR-gene2_1
Caption: As SOS**2**  Additional file 3: Supplementary Data 2. The association of SOS2 and associated neighboring genes
Genes (202): AASS, ABI2, ADAMTS9, AFDN, AGO4, ANKIB1, ANO6, AQR, ARFGEF2, ARHGAP21, ARNT, ATG2B, B3GALNT2, BCL7C, BIRC6, BLTP1, BMPR2, BPNT2, BPTF, C12orf57, CAMK2D, CBX5, CCDC117, CCDC167, CDC50A, CHCHD2, CHD6, CLIC1, COX6B1, COX8A, CPD, CPSF2, DCBLD2, DDX6, DENND11, DOCK1, DSG2, EIF2AK4, EIF3A, EIF6, ELP6, ENAH, ENPP1, ENTPD1, EOGT, EPB41L2, EPG5, EPS15, EVI5, FAM32A, FAM8A1, FAU, FIG4, FNIP2, FRK, GADD45GIP1, GAMT, GET3, GMCL1, GNAQ, GOPC, GSTO1, GTF2A1, GUF1, GUK1, HEATR5B, HELZ, HERC1, HNF4G, HOOK3, HPS5, ICAM3, IL1RAP, IPO8, KDM4C, KDSR, KIAA0232, KLF3, KPNA1, KRAS, LEMD3, LMAN1, LNPEP, LRIG2, LRIG3, LRP6, LRRFIP1, MAGI3, MALT1, MAN1A1, MED11, MED13, MET, MGA, MICOS13, MIF, MRPL28, MRPS11, MYCBP2, MYO5C, NCOA3, NDFIP1, NDUFA11, NDUFB11, NDUFB7, NDUFS3, NDUFS7, NF1, NHLRC2, NIN, NNT, NOSIP, NRBF2, NRCAM, NSD3, NSF, OAZ1, PAM16, PARN, PDE4D, PDS5A, PHF20, PLEKHA8, POLR2J, PPFIA1, PRAP1, PRMT1, PSMB1, PTGR3, PTPN11, RAB33B, RAB5A, RBL2, RBM26, REV1, RGPD6, RIMOC1, RMND5A, RNF38, RPL13, RPL13A, RPL19, RPL27, RPL3, RPL35, RPL37A, RPS10, RPS16, RPS20, RPS28, RPS6KB2, RPS9, RTF1, SBF2, SCAND1, SEC23A, SEL1L, SKAP2, SLC16A10, SLC71A2, SMAD2, SMARCA2, SNRNP48, SOX6, SPPL2A, SRPK2, SSR4, STARD13, STRN3, SUDS3, SUPT16H, SYNE2, TAF2, TAOK1, TFRC, TIMM23, TMED8, TMEM245, TNKS, TNRC6B, TOB1, TRIM24, TRIM33, TTBK2, TUT4, UBXN7, UQCRH, USP13, USP14, USP24, USP9X, UTRN, VAMP5, VMA21, WDFY3, WDR44, YLPM1, ZBTB18, ZC3H7A, ZC3HAV1L, ZNF318, ZNF623

Column: 13046_2021_2085_MOESM3_ESM.xlsx-node_annotation-gene
Caption: As SOS**2**  Additional file 3: Supplementary Data 2. The association of SOS2 and associated neighboring genes
Genes (203): AASS, ABI2, ADAMTS9, AFDN, AGO4, ANKIB1, ANO6, AQR, ARFGEF2, ARHGAP21, ARNT, ATG2B, B3GALNT2, BCL7C, BIRC6, BLTP1, BMPR2, BPNT2, BPTF, C12orf57, CAMK2D, CBX5, CCDC117, CCDC167, CDC50A, CHCHD2, CHD6, CLIC1, COX6B1, COX8A, CPD, CPSF2, DCBLD2, DDX6, DENND11, DOCK1, DSG2, EIF2AK4, EIF3A, EIF6, ELP6, ENAH, ENPP1, ENTPD1, EOGT, EPB41L2, EPG5, EPS15, EVI5, FAM32A, FAM8A1, FAU, FIG4, FNIP2, FRK, GADD45GIP1, GAMT, GET3, GMCL1, GNAQ, GOPC, GSTO1, GTF2A1, GUF1, GUK1, HEATR5B, HELZ, HERC1, HNF4G, HOOK3, HPS5, ICAM3, IL1RAP, IPO8, KDM4C, KDSR, KIAA0232, KLF3, KPNA1, KRAS, LEMD3, LMAN1, LNPEP, LRIG2, LRIG3, LRP6, LRRFIP1, MAGI3, MALT1, MAN1A1, MED11, MED13, MET, MGA, MICOS13, MIF, MRPL28, MRPS11, MYCBP2, MYO5C, NCOA3, NDFIP1, NDUFA11, NDUFB11, NDUFB7, NDUFS3, NDUFS7, NF1, NHLRC2, NIN, NNT, NOSIP, NRBF2, NRCAM, NSD3, NSF, OAZ1, PAM16, PARN, PDE4D, PDS5A, PHF20, PLEKHA8, POLR2J, PPFIA1, PRAP1, PRMT1, PSMB1, PTGR3, PTPN11, RAB33B, RAB5A, RBL2, RBM26, REV1, RGPD6, RIMOC1, RMND5A, RNF38, RPL13, RPL13A, RPL19, RPL27, RPL3, RPL35, RPL37A, RPS10, RPS16, RPS20, RPS28, RPS6KB2, RPS9, RTF1, SBF2, SCAND1, SEC23A, SEL1L, SKAP2, SLC16A10, SLC71A2, SMAD2, SMARCA2, SNRNP48, SOS2, SOX6, SPPL2A, SRPK2, SSR4, STARD13, STRN3, SUDS3, SUPT16H, SYNE2, TAF2, TAOK1, TFRC, TIMM23, TMED8, TMEM245, TNKS, TNRC6B, TOB1, TRIM24, TRIM33, TTBK2, TUT4, UBXN7, UQCRH, USP13, USP14, USP24, USP9X, UTRN, VAMP5, VMA21, WDFY3, WDR44, YLPM1, ZBTB18, ZC3H7A, ZC3HAV1L, ZNF318, ZNF623

Column: 13046_2021_2085_MOESM3_ESM.xlsx-node_annotation-gene2
Caption: As SOS**2**  Additional file 3: Supplementary Data 2. The association of SOS2 and associated neighboring genes
Genes (204): AASS, ABI2, ADAMTS9, AFDN, AGO4, ANKIB1, ANO6, AQR, ARFGEF2, ARHGAP21, ARNT, ATG2B, B3GALNT2, BCL7C, BIRC6, BLTP1, BMPR2, BPNT2, BPTF, C12orf57, CAMK2D, CBX5, CCDC117, CCDC167, CDC50A, CHCHD2, CHD6, CLIC1, COX6B1, COX8A, CPD, CPSF2, DCBLD2, DDX6, DENND11, DOCK1, DSG2, EIF2AK4, EIF3A, EIF6, ELP6, ENAH, ENPP1, ENTPD1, EOGT, EPB41L2, EPG5, EPS15, EVI5, FAM32A, FAM8A1, FAU, FIG4, FNIP2, FRK, GADD45GIP1, GAMT, GET3, GMCL1, GNAQ, GOPC, GSTO1, GTF2A1, GUF1, GUK1, HEATR5B, HELZ, HERC1, HNF4G, HOOK3, HPS5, ICAM3, IL1RAP, IPO8, KDM4C, KDSR, KIAA0232, KLF3, KPNA1, KRAS, LEMD3, LMAN1, LNPEP, LOC128125822, LRIG2, LRIG3, LRP6, LRRFIP1, MAGI3, MALT1, MAN1A1, MED11, MED13, MET, MGA, MICOS13, MIF, MRPL28, MRPS11, MYCBP2, MYO5C, NCOA3, NDFIP1, NDUFA11, NDUFB11, NDUFB7, NDUFS3, NDUFS7, NF1, NHLRC2, NIN, NNT, NOSIP, NRBF2, NRCAM, NSD3, NSF, OAZ1, PAM16, PARN, PDE4D, PDS5A, PHF20, PLEKHA8, POLR2J, PPFIA1, PRAP1, PRMT1, PSMB1, PTGR3, PTPN11, RAB33B, RAB5A, RBL2, RBM26, REV1, RGPD6, RIMOC1, RMND5A, RNF38, RPL13, RPL13A, RPL19, RPL27, RPL3, RPL35, RPL37A, RPS10, RPS16, RPS20, RPS28, RPS6KB2, RPS9, RTF1, SBF2, SCAND1, SEC23A, SEL1L, SKAP2, SLC16A10, SLC71A2, SMAD2, SMARCA2, SNRNP48, SOS2, SOX6, SPPL2A, SRPK2, SSR4, STARD13, STRN3, SUDS3, SUPT16H, SYNE2, TAF2, TAOK1, TFRC, TIMM23, TMED8, TMEM245, TNKS, TNRC6B, TOB1, TRIM24, TRIM33, TTBK2, TUT4, UBXN7, UQCRH, USP13, USP14, USP24, USP9X, UTRN, VAMP5, VMA21, WDFY3, WDR44, YLPM1, ZBTB18, ZC3H7A, ZC3HAV1L, ZNF318, ZNF623
